Paper: PMC12711380 (part 6 of 7)
Source: Rummagene, which extracts columns of genes from supplementary tables. Genes are given as human symbols even where the study used another organism, and not in the table's order.

Column: CTM2-15-e70541-s008.xlsx-DSC2_AMA_vs_CTR_diff_Up_Gene-GeneName
Genes (691): AADAC AADACL2 ABL2 ACAA1 ACCS ACTG1 ADAMTS12 ADAMTS15 ADAMTS9 ADAMTSL1 ADD3 ADGRB3 ADGRF5 ADGRL3 ADH5 ADRA2C AK4 AKAP8 ALDH1A3 ALDH9A1 ALKAL2 AMBRA1 ANGPTL1 ANGPTL2 ANKRD13B ANXA1 ANXA2 ANXA5 AOX1 APBA2 APBB1IP APCDD1 APLP2 APOD AR ARFGAP3 ARHGAP24 ARIH1 ARLN ARMC9 ARMCX3 ARPC2 ASAP1 ASPH ATF3 ATP5PO AUTS2 AVPI1 BANF2 BCAS1 BCAT1 BDKRB1 BIN1 BLOC1S4 BMP2 BMP8B BOC BRI3 BTG1 BZW2 C11orf96 C1QBP C1S C2 CA5B CACNA1C CACNB2 CADPS2 CALU CAMK1 CAMLG CATSPERE CATSPERZ CAV1 CBLB CCDC71L CCDC80 CCDC85B CCN1 CCN3 CCND2 CCNL1 CD276 CD44 CD55 CDC42EP1 CDC42EP5 CEBPB CENPW CFAP36 CFD CFDP1 CFI CGA CHI3L2 CHIC2 CHMP2B CHMP4B CHRDL1 CHST15 CLEC2B CLIC4 CLK1 CLMP CMBL CMYA5 COL15A1 COL1A1 COL1A2 COL3A1 COL4A1 COL4A2 COL4A5 COL5A1 COL5A2 COL6A1 COL6A2 COL6A3 CORO6 CREG1 CRISPLD2 CRY1 CRYBB1 CRYBB2 CSH1 CST3 CTBP2 CTNNAL1 CTSC CUX1 CXCL12 CXCL2 CXCL8 CYP1B1 CYP4B1 CYP51A1 DARS1 DCLK2 DDAH2 DDIT4 DDX17 DDX5 DECR1 DHDH DIAPH2 DISC1 DLGAP4 DNAJA1 DNAJC1 DNAJC15 DNAJC3 DNPEP DOK6 DRAM1 DSEL DTNA DUSP1 EBF1 EBPL EDEM2 EEF1A1 EEF1B2 EEF1D EEF1G EEF2 EEIG1 EGFR EGR1 EIF1 EIF1AX EIF1B EIF2S3 EIF3D EIF3E EIF3F EIF3H EIF3I EIF3L EIF3M EIF4A1 EIF4A3 EIF4B EIF4H ELOVL5 EMID1 EMILIN1 EMILIN2 EMP1 ENO1 ENO2 ENPEP EPHA5 ERN1 ETF1 EVA1C EXOSC7 EXT1 FADS1 FADS2 FAM162A FASN FBLIM1 FBLN1 FBLN2 FBN1 FGF10 FGG FGGY FIBP FLNA FMOD FN1 FNDC3B FNDC4 FOS FOSL1 FOXO1 FSTL1 FUS FYN GAB2 GADD45A GALNT13 GAPDH GBE1 GFPT2 GJB2 GLCCI1 GLIPR1 GLRX GNA14 GNAI3 GNAO1 GNG4 GPBAR1 GPC6 GPR153 GPRC5A GREB1 GREB1L GRIA3 GSN GSTO1 HEBP2 HERPUD1 HILPDA HIVEP2 HK2 HLA-DOB HLA-DQB2 HNRNPA1 HNRNPC HNRNPDL HNRNPF HOXA6 HSDL2 HSP90AA1 HSP90B1 HSPA1B HSPA5 HSPD1 ID4 IER2 IER5 IFITM2 IFITM3 IFNGR2 IFRD1 IGBP1 IGF1 IGFBP2 IGFBP4 IGFBP5 IGFBP6 IGFBP7 IL15 IL32 IMPDH2 IRAK3 IRS2 ITGA5 ITGAV ITGB1 JAM2 JAZF1 JMY JUN JUNB JUND KANK2 KAZN KDELR2 KDM5B KITLG KL KLF3 KLF4 KREMEN1 KRT19 KRT34 LAMA2 LAMA4 LAMB1 LAMC1 LDHA LGALS3 LGALS3BP LIMS1 LITAF LMNA LMO4 LONRF2 LPP LRP1 LRRN2 LUZP1 LY6K LYN LZTS2 MAFF MAGI1 MAGI2 MAGI3 MAMDC2 MANF MAP1LC3B MAPK6 MARCKS MATN2 MCC MCL1 ME3 MEDAG MFAP5 MGAT2 MGAT4C MGLL MGP MLPH MPRIP MRFAP1 MRPL21 MRPS22 MRPS24 MT-CO1 MT-CO3 MT-ND5 MT2A MT3 MTCH1 MYC MYO9B NACA NAPRT NBEAL1 NBL1 NCOA7 NCOR2 NEK6 NFAT5 NFKBIA NFKBIB NFKBIZ NID1 NKAIN3 NLGN4X NME2 NOP53 NPM1 NRIP1 NRP1 NSA2 NXN OLFML1 OPTN OSER1 OSR2 OSTC OTUD1 P2RY1 P3H2 P4HA3 P4HB PABPC1 PABPC4 PAK3 PALMD PAM PAPPA PAPSS2 PBK PBX1 PCBP1 PCOLCE PCSK6 PDE10A PDE8B PDIA3 PDIA4 PDPN PDXK PDZRN3 PDZRN4 PGBD5 PHB2 PHLDB1 PHLDB2 PILRA PIM1 PKDCC PLAT PLIN2 PLIN3 PLK2 PLXNA4 PNRC1 POLR1D POLR1F POLR2H POSTN PPIB PPIC PPP1R14B PPP1R15A PRDX5 PRG2 PRICKLE2 PRKG1 PRNP PROCR PRSS23 PRTG PSMA6 PSMA7 PSMB9 PSMC1 PSMD8 PTGR1 PTMA PTN PTPRM PXDN PXK QKI RAB13 RAB27B RAB32 RAB7A RAB7B RAB8B RABGEF1 RACK1 RASSF4 RBBP6 RBIS RBPMS RDH12 RELT RERG RGL3 RGS2 RHOBTB3 RHOC RHOQ RIOK3 RNF24 RNH1 ROR2 RORA RPL10 RPL10A RPL11 RPL12 RPL13 RPL13A RPL14 RPL15 RPL17 RPL18 RPL18A RPL21 RPL22 RPL23 RPL23A RPL24 RPL27 RPL27A RPL29 RPL3 RPL30 RPL31 RPL32 RPL34 RPL35A RPL36 RPL36A RPL37 RPL37A RPL38 RPL39 RPL4 RPL5 RPL6 RPL7 RPL7A RPL8 RPL9 RPLP0 RPLP2 RPS10 RPS11 RPS12 RPS13 RPS14 RPS15A RPS16 RPS17 RPS18 RPS19 RPS2 RPS20 RPS21 RPS23 RPS24 RPS25 RPS27 RPS27A RPS27L RPS29 RPS3 RPS3A RPS4X RPS5 RPS6 RPS8 RPS9 RPSA RRAD RRAGA RSPO3 RSRP1 S100A16 SAFB2 SAMD4A SASH1 SCARA5 SCGB1D2 SCGB1D4 SCGB2A1 SCUBE2 SDK1 SDR16C5 SEC24D SERPINB6 SERPINE2 SERPINH1 SERTAD1 SET SF3B5 SFRP2 SH3D19 SH3GL1 SH3KBP1 SH3PXD2B SH3RF3 SHISA3 SIPA1L2 SLC16A1 SLC25A24 SLC25A36 SLC25A6 SLC27A4 SLC2A1 SLC2A5 SLC35F1 SLC5A3 SLC9A1 SLFN11 SND1 SNRPE SNX10 SNX21 SNX9 SOD2 SPATS2 SPATS2L SPCS2 SPIN2B SPON1 SPON2 SPTLC2 SPTSSA SRPK2 SRPX2 SRSF5 SRSF7 SSB SSBP1 SSC5D SSPN SSR2 ST3GAL5 ST6GALNAC6 ST8SIA4 STARD13 STARD5 STAT5B STEAP1B STOML2 STX5 SULF2 SURF4 SVIL SYN3 SYNPO2 TAF1D TCF7 TDRD15 TENM2 TET2 TFRC TGFBI TGFBR3 TGM2 THBS2 THSD4 TIMP1 TIMP3 TKT TMEM132C TMEM196 TMSB4X TMT1A TMTC1 TNC TNFAIP3 TNS1 TNXB TOMM7 TP53I3 TPI1 TPM1 TPM4 TPT1 TRAM2 TRANK1 TRIB1 TRIOBP TRPC4 TSHZ2 TSKU TTC28 TUBA1C TUBB4B TWIST1 TWIST2 TXNRD1 UAP1 UBAP1 UBC UBE2R2 UBTD2 UCHL3 ULK4 USP15 UST VAMP5 VASN VCAN VCP VDAC2 VEGFA VGLL3 VIM VLDLR VMP1 WNT5B WSB1 WT1 XYLT1 YBX1 YBX3 ZEB1 ZFAND3 ZFHX4 ZFP36L1 ZFP36L2 ZFPM1 ZFPM2 ZNF503 ZNF880

Column: CTM2-15-e70541-s008.xlsx-DSC3_AMA_vs_CTR_diff_Down_Gene-GeneName
Genes (986): ABCA8 ABCB8 ABHD14A ABI1 ABI3BP ABLIM2 ABLIM3 ACP2 ACP5 ADAM33 ADAMTS19 ADAMTS3 ADGRA3 ADIPOR1 ADIRF AEBP1 AFF3 AGA AGFG2 AGL AGPAT2 AGTRAP AIG1 AK1 AK3 AKAP10 AKAP11 ALCAM ALDH5A1 ALOX15B ANG ANGPT2 ANKRD39 ANKRD44 ANTKMT AOAH APLP1 APOA1 APOC1 APOC2 APOC3 APOE APOO ARAP2 AREG ARG1 ARHGAP15 ARHGAP22 ARHGAP26 ARHGDIB ARHGEF26 ARID3A ARL2 ARL2BP ARL3 ARSB ARSD ARSL ASAH1 ASL ASNSD1 ASPN ATP5F1E ATP5IF1 ATP5MF ATP5MG ATP5MJ ATP5MK ATP6V0B ATP6V0C ATP6V0E1 ATP6V1E1 ATP6V1F ATP6V1G1 ATP8B4 B2M B3GNT2 B3GNT8 B4GALT4 BAG4 BAIAP2L2 BAMBI BBLN BCAP31 BCO2 BHMT2 BICD2 BOLA3 BORCS7 BRD7 BRF2 BRI3BP BRWD1 BSCL2 BST2 BTD BTF3L4 BTN2A1 C18orf32 C1GALT1 C1QB C1QC C1QL1 C1QTNF1 C1QTNF6 C1QTNF7 C1orf226 C5orf24 C6orf89 CACHD1 CADM1 CALM2 CALM3 CAMP CAMSAP2 CAPN7 CARD11 CARHSP1 CARMIL1 CAT CCDC124 CCDC170 CCDC34 CCDC6 CCDC69 CCDC73 CCDC86 CCDC9B CCL2 CCL23 CCL3 CCL4 CCL8 CCNQ CD151 CD247 CD302 CD320 CD37 CD52 CD68 CD7 CD74 CD79B CD81 CD82 CD96 CDA CDC42 CDC42SE2 CDKN1C CEP72 CERK CFH CHCHD10 CHCHD4 CHCHD5 CHD9 CHLSN CHMP5 CHPT1 CHST7 CITED2 CLDN20 CLDN23 CLEC12A CLEC2D CLIP3 CLIP4 CLPTM1 CLSTN2 CLU CMAS CMC1 CMTM1 CMTM4 CMTM6 CNPY2 COA3 COL14A1 COL24A1 COL26A1 COMT COPS8 CORO1A COTL1 COX14 COX16 COX17 COX20 COX5B COX6B1 COX6C COX7A2 COX7B COX8A COXFA4 COXFA4L3 CPA1 CPA4 CPB1 CPD CPEB4 CPPED1 CPVL CPXM2 CRB2 CREB3L1 CREBL2 CRLF1 CRMP1 CRYBG1 CRYGN CST7 CTDSPL CTSB CTSD CTSW CTSZ CTU1 CXCR4 CYB5R1 CYB5R3 CYBA CYP3A5 CYRIB DAAM1 DAB2 DAB2IP DBNDD2 DCN DCPH1 DCTN6 DCXR DDA1 DDHD1 DDRGK1 DDT DEFB124 DEPP1 DERL1 DHRS9 DHX33 DHX36 DICER1 DIRAS2 DIXDC1 DKK1 DLAT DNAH14 DNAH5 DOCK10 DOCK2 DOCK8 DPT DRP2 DTX3L DYNLL1 DYNLRB1 DYNLT3 E2F6 ECM1 EDNRB EEIG2 EFEMP1 EHBP1 EI24 EIF2AK1 EIF2AK2 EMB EMC7 EML1 EMP2 ENHO ENPP1 EOGT EPAS1 EPB41L1 EPYC ERBB3 ERGIC2 ERLEC1 ERP29 ERVK3-1 ESYT3 ETFRF1 ETS2 EXT2 EZH1 F12 FAM120AOS FAM120C FAM135A FAM13A FAM174C FAM217B FAM89A FAXDC2 FBLN5 FBN2 FBXO9 FCER1G FERMT2 FIG4 FKBP11 FKBP5 FLI1 FMNL2 FOXP1 FRMD3 FRY FSTL3 FUNDC1 FXYD1 FXYD5 GABARAPL2 GAL GALNT18 GAS1 GBA1 GCA GCFC2 GDF7 GGT5 GHR GLB1L2 GLB1L3 GLMP GLUL GM2A GMFG GNL2 GNLY GNPTG GPLD1 GPR155 GPSM1 GPX3 GPX4 GRAMD2B GRK3 GRK5 GTF2H5 GULP1 GZMB H1-2 H6PD HAGH HAND2 HCFC1R1 HDAC9 HECW2 HERC6 HERPUD2 HES4 HIGD1A HIPK2 HLA-A HLA-C HLA-DMA HLA-DRB1 HLA-E HLX HMGN3 HOMER2 HOPX HOXA9 HR HSD17B14 HSPB6 HSPBAP1 HTATIP2 HTR2B IER3 IER3IP1 IFI27 IFI35 IFI44L IFI6 IFITM10 IFNAR2 IFT25 IFT27 IGFBP1 IGFBP3 IGFBPL1 IKZF3 IL18R1 IL1R2 IL2RB IL33R IMMT IMPA2 ING1 INSIG1 INSIG2 IP6K3 IREB2 ISCU ISG15 ISLR ITGA1 ITGA3 ITK ITPKC JAK2 JAKMIP2 JKAMP KANK3 KAT2B KCNA4 KCND2 KCNE3 KCNJ8 KCNK12 KCNMB4 KCNQ5 KCTD2 KDELR3 KIAA0040 KIAA1191 KIAA1549 KLF15 KLF2 KLK10 KLK3 KLRB1 KLRC1 KLRC2 KLRC3 KNDC1 KRCC1 KRT23 KRTCAP2 KYNU LAGE3 LARP4 LCORL LCP2 LDLRAD4 LEPROTL1 LETM1 LFNG LGR4 LILRB3 LIMA1 LIMCH1 LMO7 LPL LRP11 LRP8 LRRC1 LRRC15 LRRC58 LRRC63 LRRFIP1 LSM10 LTAP1 LUM LY6E LYNX1 LYPD2 MAGED1 MAGED2 MANEA MAOA MAOB MAP3K2 MAP3K5 MAP9 MAPK14 MBOAT2 MBTPS2 MCFD2 MCUR1 MDFIC MDN1 MDP1 MEAF6 MED31 MERTK MEST METAP2 METRN METRNL METTL16 METTL27 METTL8 MFAP4 MFGE8 MFSD6 MICAL2 MICOS13 MICU2 MIEN1 MMADHC MME MMP11 MMP14 MMP24OS MMP9 MNAT1 MOCS2 MOSPD1 MOSPD2 MPDZ MRAS MRPL33 MRPL41 MRPL52 MRPL57 MRPS6 MS4A2 MS4A7 MSR1 MTCL1 MTLN MTR MTX2 MX1 MXRA7 MYDGF MYH10 MYL12A MYL9 MYLK3 MYO1D MYZAP NAA38 NACC2 NBR1 NCALD NCAM1 NCK1 NDFIP1 NDUFA13 NDUFA3 NDUFA5 NDUFA7 NDUFAF3 NDUFB11 NDUFB3 NDUFB4 NDUFC2 NDUFS1 NDUFS6 NDUFS7 NDUFS8 NEBL NECTIN2 NEDD8 NENF NFASC NFE2L1 NHERF2 NIBAN1 NICOL1 NID2 NIPAL3 NKD1 NKD2 NKG7 NME1 NOL4L NOP14 NOS1AP NPC2 NPR1 NR2F2 NR4A2 NR4A3 NRDC NRG2 NSD2 NTN4 NTRK1 NUDT16 NUDT2 NUPR1 NXPE3 OCIAD1 OGN OLFML2B OMD ORMDL2 OSGIN2 OSTF1 OTULINL PABIR3 PAEP PAG1 PALLD PAPOLG PAPSS1 PARN PARP14 PARP4 PARP9 PARVA PBXIP1 PCBD1 PCDH19 PCDH20 PCNX4 PCTP PCYOX1 PDCD6IP PDE4B PDE7A PDGFRA PDZK1IP1 PEMT PEX11A PEX3 PEX7 PFDN4 PFDN6 PFN2 PGD PGRMC2 PHACTR4 PIGC PIGF PIGK PIGP PIGX PIN1 PKD2 PKP2 PLAUR PLCE1 PLCG2 PLEK PLEKHA2 PLEKHG5 PLIN1 PLP2 PLPP3 PLSCR4 PLXDC2 PNP PODNL1 POLE4 POLR2I POLR2J POLR2J3 POLR2K POLR2L POLR3GL PON2 PPA1 PPDPF PPFIBP1 PPM1H PPP1CB PPP1R16A PPP1R16B PPP1R35 PRKACB PRKCH PRKX PRL PRMT9 PRR15 PRRG4 PRXL2A PSENEN PSMD5 PTGIR PTP4A2 PTPMT1 PTPN13 PTPN14 PTPN22 PTPRC PTPRD PTPRG PTPRJ PTTG1IP PURA PVR PWWP3B PXYLP1 PYGL PZP QSOX1 RAB11FIP1 RAB11FIP3 RAB18 RAB4B RAB6A RABAC1 RABEP1 RAC2 RAI2 RALA RALBP1 RALGPS2 RAMP1 RANBP2 RASGRP2 RBKS RBP1 RBP4 RBX1 RCN3 REEP5 REN RESF1 RETREG3 REX1BD RGCC RGL1 RGS1 RGS10 RHOU RIMKLB RIOX2 RNASE1 RNASE4 RNASEH2C RNASEK RNF125 RNF14 ROCK2 RP9 RPH3AL RPS19BP1 RPS6KA2 RSAD2 RTKN2 RUNX3 RXFP1 S100A1 S100A11 S100A13 S100A6 SAMD11 SAMD3 SAMD9L SAMHD1 SAMSN1 SARAF SAXO6 SCAMP3 SCAP SCARA3 SCARB1 SCMH1 SCOC SCUBE1 SDC2 SDF4 SDHC SEC11C SEC14L1 SELENOM SELENOT SEMA3A SEMA3B SEMA3C SEMA4D SEMA6A SEMA6D SEPTIN10 SEPTIN6 SERINC1 SERPINA3 SERPINE1 SERPING1 SESTD1 SETD7 SGCE SGK1 SH2D2A SH3BGR SH3BP4 SIGLEC7 SIK2 SIRAL1 SKAP1 SKAP2 SKI SLA SLBP SLC16A10 SLC16A3 SLC1A1 SLC1A2 SLC25A4 SLC26A8 SLC29A1 SLC2A12 SLC31A2 SLC35D1 SLC35F6 SLC39A11 SLC40A1 SLC44A2 SLC44A3 SLC49A4 SLC66A3 SLC67A1 SLC7A2 SLF1 SLFN12L SLFN5 SLPI SLX9 SMAD9 SMAP2 SMARCB1 SMCO3 SMIM3 SMIM30 SNAP29 SNAPC3 SNRNP25 SNRPG SNRPN SNX18 SORCS1 SORL1 SOWAHC SPAG1 SPDYE2 SPINK2 SPRYD7 SPTLC1 SRBD1 SRD5A3 SRGAP3 SRGN SRP19 SSR1 ST3GAL6 ST6GAL2 ST6GALNAC3 STAC2 STAMBPL1 STARD3NL STAT4 STK33 STMN1 STX7 STYX STYXL1 SUB1 SUCO SULT1A1 SUMF2 SUSD6 SYNDIG1 SYNGR1 SYNJ2BP SYNPO SYPL1 SYT11 SYTL3 TAF6 TAGAP TAPBP TARS3 TBXAS1 TCAF1 TCAIM TCIM TCTA TECR TEN1 TENT4B TESC TET1 TFB1M TFPI TGFBR1 THAP6 THSD7A THY1 TIAM1 TIGAR TIMM17B TIMM23B TIMP2 TLN2 TM2D1 TM2D3 TM4SF1 TM7SF2 TM9SF2 TMBIM4 TMBIM6 TMED10 TMED3 TMEM108 TMEM132B TMEM14A TMEM14B TMEM164 TMEM167A TMEM176B TMEM204 TMEM208 TMEM237 TMEM256 TMEM33 TMEM50A TMEM59 TMEM87B TMEM98 TMX3 TNFRSF18 TNFRSF21 TNFSF13B TOR1AIP2 TPD52 TPGS2 TPP1 TPRA1 TRAPPC1 TRAPPC13 TRAPPC2L TRIM14 TRIM27 TRIM66 TRIM67 TRMT112 TRMT44 TSC22D3 TSEN2 TSPAN14 TSPO TSTD1 TTC1 TUSC3 TXK TXNDC12 TXNRD3 TYROBP UBE2V2 UBE2W UBL5 UCP2 UHMK1 UNC5B UPP1 UQCC2 UQCR10 UQCR11 UQCRQ USP46 VAMP2 VAMP4 VAMP8 VAV3 VEZT VPS37A VPS41 VTN WASF2 WBP1L WIPF1 WNK3 WNT3 WNT4 WNT5A WNT6 XCL1 XCL2 YIF1B YJEFN3 YWHAH ZDHHC12 ZDHHC2 ZDHHC21 ZFYVE16 ZFYVE28 ZKSCAN1 ZMPSTE24 ZNF226 ZNF512 ZNF559 ZNF683 ZNF704 ZNF749 ZNF770

Column: CTM2-15-e70541-s008.xlsx-DSC3_AMA_vs_CTR_diff_Up_Gene-GeneName
Genes (412): AADAC ABL2 ABLIM1 ACTG1 ACTN4 ADAMTS12 ADAMTS9 ADAMTSL1 ADD3 ADRA2C AFF4 AKAP8 ALDH1A3 AMBRA1 ANGPTL1 ANXA1 ANXA2 ANXA5 AOX1 APCDD1 APLP2 APOD ARC ARHGAP24 ARID5B ARIH1 ASAP1 ATF3 ATP2A2 AUTS2 BCAT1 BIN1 BMP8B BRD4 BTG1 BZW2 C11orf96 C2 CACNB2 CADPS2 CATSPERZ CAV1 CBLB CCDC80 CCN1 CCN3 CCNK CCNL1 CD44 CD55 CEBPB CENPW CFD CGA CHIC2 CHMP4B CHRDL1 CHSY3 CLEC2B CLIC4 CLK1 COL15A1 COL1A1 COL1A2 COL3A1 COL5A1 COL6A1 COL6A2 COL6A3 CORO6 CRY1 CSH1 CST3 CTNNAL1 CTNNB1 CUL3 CUX1 CXCL1 CXCL12 CXCL8 CYP1B1 CYP4B1 DDX5 DIAPH2 DNAJA1 DNAJC1 DNAJC3 DOK6 DUSP1 DUSP16 EBF1 EEF1A1 EEF1B2 EEF1D EEF1G EEF2 EGFR EGR1 EIF1AX EIF3F EIF4A1 EIF4A3 EIF4B EIF4H ELOVL5 EMID1 EMILIN2 EMP1 ENPEP ERN1 ETF1 EXT1 FBLN1 FBLN2 FGF10 FGGY FMOD FN1 FNDC3B FOS FOSL1 FSTL1 FYN GAB2 GADD45A GALNT13 GFPT2 GLIPR1 GNA14 GNG4 GPC6 GPR176 GPRC5A GREB1L GRIA3 GSN HILPDA HNRNPA1 HNRNPA2B1 HNRNPC HNRNPM HSP90AA1 ID4 IER2 IER5 IFITM2 IFITM3 IFRD1 IGF2BP2 IGFBP5 IGFBP6 IGFBP7 IRAK3 ITGA5 ITGAV ITGB1 ITSN1 JAM2 JAZF1 JMJD1C JUN JUNB KCNK1 KDM6A KIF1B KLF4 KLF6 LAMA2 LAMB1 LDHA LMNA LPP LRP1 LRRN2 LUZP1 LY6K MAFF MAGI3 MAMDC2 MAP1LC3B MAP4 MATN2 MCL1 MGLL MGP MLPH MMP16 MRFAP1 MRTFA MT-CO3 MTCH1 MYO1E NACA NCOA7 NFAT5 NFKB1 NFKBIA NFKBIZ NLGN4X NME2 NOP53 NPM1 NRIP1 NRP1 NSA2 NUP153 NXN OSBPL10 OSBPL8 OSR2 OTUD1 P3H2 P4HA3 PABPC1 PAK3 PAPPA PAPSS2 PARM1 PBX1 PCOLCE PDE10A PDE8B PDIA3 PDZRN4 PEAK1 PILRA PLA2G6 PLAT PLIN2 PLXNA4 PNRC1 PNRC2 PPIC PPM1L PPP1R10 PPP1R14B PPP1R15A PRDX5 PRG2 PRICKLE2 PRKCA PRKCE PRKG1 PROCR PRSS23 PSMA7 PSME4 PTGDS PTMA PTN PTPRM PXDN QKI RAB13 RAB27B RAB32 RAB7A RAB7B RABGEF1 RACK1 RB1CC1 RBM39 RDH12 RGS2 RHOBTB3 RHOQ RIOK3 RLF RNF24 ROR2 RORA RPL10 RPL10A RPL12 RPL13A RPL14 RPL15 RPL17 RPL18A RPL21 RPL22 RPL23 RPL23A RPL27A RPL29 RPL3 RPL30 RPL31 RPL34 RPL37 RPL37A RPL4 RPL5 RPL6 RPL7 RPL7A RPL9 RPLP0 RPS16 RPS17 RPS18 RPS2 RPS20 RPS21 RPS23 RPS27 RPS29 RPS3 RPS4X RPS5 RPS6 RPS9 RPSA RSPO3 RSRC2 SAMD4A SASH1 SCARA5 SCGB1D2 SCGB1D4 SCUBE2 SEC24A SEMA5A SERPINE2 SERPINF1 SERPINH1 SFRP2 SH3D19 SH3PXD2A SH3PXD2B SH3RF3 SIK3 SLAIN2 SLC16A1 SLC25A6 SLC27A4 SLC8A1 SLFN11 SMURF2 SND1 SNX21 SOD2 SOX5 SPAG9 SPATS2 SPON2 SRPX2 SRRM2 SRSF5 SRSF7 SSB SSPN STARD13 STK3 STX5 SULF2 SURF4 SYN3 TAF13 TAF1D TBC1D23 TENM2 TGFBR3 TGM2 THAP2 THBS2 THSD4 TIMP1 TIMP3 TLE4 TMEM196 TMOD3 TMSB4X TMTC1 TNFAIP3 TNS1 TNXB TOP1 TPT1 TRANK1 TRIB1 TRIM25 TRPC4 TSHZ2 TSPYL2 TTC28 TUBB4B UAP1 UBAP1 UBC UBE2H ULK4 USP15 UST UTRN VAMP5 VASN VCAN VCP VGLL3 WDR74 YBX3 ZDHHC14 ZEB1 ZEB2 ZFAND3 ZFHX4 ZFP36L1 ZFPM2 ZMIZ1 ZNF207 ZSWIM6

Column: CTM2-15-e70541-s008.xlsx-DSC4_AMA_vs_CTR_diff_Down_Gene-GeneName
Genes (1542): A1BG AAMDC ABCB8 ABCC9 ABCF2 ABHD10 ABHD11 ABHD12 ABHD14A ABHD14B ABI3BP ABITRAM ABLIM2 ABLIM3 ACAD8 ACAT1 ACD ACP1 ACP2 ACP5 ACSS3 ACTA2 ACTN1 ACTR10 ACTR1A ACTR6 ADA ADAM33 ADAMTS8 ADAMTSL4 ADARB1 ADCY9 ADGRA3 ADGRG2 ADIPOR1 ADIRF ADM ADNP2 ADPGK ADPRHL1 ADRM1 AEBP1 AFDN AGA AGAP1 AGGF1 AGL AGPAT1 AGPAT2 AGTRAP AIFM2 AK1 AK3 AK6 AKAP1 AKAP11 AKIP1 AKR1B1 AKTIP ALDH1B1 ALDH6A1 ALG14 ALG2 ALG5 ALKBH3 ALKBH7 ALYREF AMFR ANG ANK3 ANKH ANKRA2 ANKRD35 ANKRD39 ANO6 ANXA11 ANXA7 AP3D1 APEH APH1A APH1B APIP APMAP APOA1 APOC1 APOC3 APOOL ARFGAP1 ARG1 ARHGAP28 ARHGDIA ARHGEF10L ARHGEF26 ARHGEF3 ARID4A ARL16 ARL2 ARL2BP ARL6 ARL8A ARMC1 ARMC10 ARRDC4 ARSB ARSD ASAH1 ASCC2 ASL ASNSD1 ASPN ASS1 ATF6B ATL1 ATP10D ATP11A ATP5IF1 ATP5MC1 ATP5MG ATP6V0B ATP6V0C ATP6V1A ATP6V1C1 ATP6V1E1 ATP8B2 ATPSCKMT ATRNL1 ATXN10 AUP1 AVPI1 B2M B3GAT3 B3GNT2 B4GALT4 B4GAT1 B9D1 BACE1 BAD BANF1 BBLN BBS4 BCAP29 BCAP31 BCKDHA BET1L BICD2 BLOC1S1 BLTP1 BLVRB BMERB1 BMP1 BMP2 BMP4 BNIP3 BOD1 BOLA2 BOLA3 BORCS8 BPGM BPNT2 BRF2 BSCL2 BSG BST1 BTF3L4 BUD23 C11orf86 C15orf61 C18orf32 C1D C1GALT1C1 C1QL1 C1QTNF1 C1QTNF6 C1orf198 C1orf21 C1orf50 C2orf76 C8orf82 CALHM2 CALM2 CAMP CAND1 CAP2 CAPG CAPN5 CAPN7 CAPNS1 CARD9 CARHSP1 CAT CBX4 CCDC14 CCDC159 CCDC170 CCDC186 CCDC43 CCDC57 CCDC6 CCL8 CCN2 CCNDBP1 CCPG1 CCZ1 CCZ1B CD151 CD320 CD46 CD59 CD68 CD81 CDA CDC42EP3 CDC5L CDH13 CDIP1 CDIPT CDK10 CDK16 CDK5RAP2 CDK8 CDKL3 CDKN1C CDKN2AIP CDKN2C CENPX CEP112 CEP20 CEP57 CEP89 CERK CERS4 CETN3 CFAP300 CFH CHCHD10 CHCHD4 CHCHD5 CHCHD6 CHD6 CHID1 CHLSN CHMP1B CHMP5 CHPF CHPT1 CHRD CHST14 CHST3 CHST7 CIAPIN1 CISD1 CITED2 CKB CKS2 CLCN7 CLDN10 CLDN20 CLDN4 CLEC16A CLEC2D CLMB CLN3 CLN5 CLPP CLSTN2 CLTB CLU CMAS CMC1 CMPK1 CMTM3 CNIH4 CNN1 CNOT11 CNPPD1 CNPY2 CNPY3 CNRIP1 CNTN4 COA3 COA8 COASY COG2 COL24A1 COMT COMTD1 COPRS COPS4 COPS8 COPZ2 COQ4 COQ8A COQ9 CORO1B COX14 COX16 COX17 COX20 COX7A1 COX8A COXFA4 COXFA4L3 CPA1 CPB1 CPD CPEB4 CPNE2 CPPED1 CRB2 CREB3 CREB3L1 CREB3L2 CREB5 CRIM1 CRMP1 CRY2 CRYGN CSE1L CSNK1D CSNK1E CSRP1 CTDNEP1 CTDSPL CTF1 CTR9 CTSB CTSD CTSH CTSK CTSL CTSO CTSZ CTU1 CUEDC2 CUL4A CYB561D2 CYB5A CYB5R3 CYBRD1 CYCS CYP3A5 DBNDD2 DBP DCAF12 DCAF8 DCAKD DCN DCPH1 DCTD DCTN2 DCTN6 DCXR DDA1 DDAH1 DDB1 DDHD1 DDR2 DDRGK1 DDX39A DENND10 DENND2B DENND2C DEPP1 DERL2 DESI1 DGAT1 DHPS DHRS7 DHX16 DHX33 DHX36 DIDO1 DIPK2A DIXDC1 DKK1 DMAC1 DMKN DNAJC19 DNM1L DNPH1 DOCK9 DPAGT1 DPM3 DPP6 DPYSL2 DRAP1 DRC8 DRG1 DRP2 DTYMK DUSP14 DUSP3 DUSP5 DYNC1LI1 DYNC2I2 DYNLRB1 DYNLT3 DYRK4 EBPL ECI1 ECM1 ECPAS EFEMP1 EFHD1 EFHD2 EFNB2 EGR3 EI24 EIF2AK1 EIF2B5 EIF4E EIF4G1 ELMOD2 ELOF1 ELOVL1 ELP3 ELP5 EMC4 EMD EMP1 EMP2 EMP3 ENHO ENOPH1 ENOX1 ENOX2 ENTPD5 EPN1 EPYC ERCC4 ERCC6L2 ERGIC3 ERH ERICH1 ERP29 ETFDH ETS1 ETS2 EXOSC1 EXOSC4 FAAP20 FADD FADS3 FAM107B FAM162B FAM174C FAM193B FAM20B FAM217B FAM229B FAM89A FAT4 FBH1 FBL FBLN5 FBN2 FBXL7 FBXO28 FBXO9 FDFT1 FEZ2 FGF2 FGF7 FHIP2A FHL1 FHL2 FIBP FKBP1B FKBP2 FKBP7 FKBP8 FLII FNDC4 FOSL1 FOXL2NB FRA10AC1 FRMD6 FSAF1 FST FSTL3 FTH1 FUCA2 FUNDC1 FUNDC2 FXYD1 FXYD6 FZR1 G6PD GABARAP GABARAPL2 GADD45G GAL GALC GALNT18 GANAB GAS1 GBA1 GCSH GDI2 GEM GEMIN6 GET1 GET3 GGT5 GID8 GLB1L2 GLI4 GLMN GLMP GLO1 GM2A GMCL1 GMFB GMNN GMPPA GMPPB GNPAT GNPTG GOLGA7 GOLGA8A GOLT1B GOSR2 GPAA1 GPATCH11 GPR137 GPR155 GPR157 GPR161 GPRC5A GPS2 GPSM1 GPX4 GPX7 GRAMD2B GRB10 GRINA GRPEL1 GSDMD GSPT2 GSTA4 GSTM4 GSTT2B GSTZ1 GTF2H3 GTF2IRD2B GTF3C2 GTF3C6 GTPBP8 GUCY1A2 GULP1 GXYLT2 GYG1 H1-2 HACD1 HACD3 HAGH HCFC1R1 HDAC2 HDDC3 HECTD2 HEG1 HELQ HERC5 HERC6 HES4 HEXB HEXD HIGD1A HINT1 HINT3 HIRA HLX HMGCR HMOX2 HOMER2 HOXA9 HPCAL1 HPRT1 HRAS HSD17B14 HSPA12A HSPA2 HTR2B HTRA1 HYCC2 IARS1 ID1 ID3 IDH1 IDI1 IDS IER3 IER3IP1 IFI27 IFI44 IFI6 IFIH1 IFNGR1 IFRD2 IFT20 IFT27 IFT54 IFTAP IGBP1 IGFBP1 IGFBP3 IGFBPL1 IKBKG IL10RB IL1R2 IL33R ILF2 IMPA2 IMPACT INF2 ING1 INPP5K INSIG2 INTS11 IP6K3 IRAG1 IREB2 IRF9 ISCU ISG15 ISLR ITGA3 ITPKC JAK2 JKAMP JMJD8 KANK3 KANSL1L KANTR KAT5 KAT7 KATNBL1 KCNA4 KCNB1 KCND2 KCNK6 KCNMB4 KCTD2 KCTD3 KCTD7 KCTD8 KDELR3 KDSR KGD4 KHDC4 KHDRBS3 KIAA1143 KIAA1217 KIAA1549 KLHL36 KLHL5 KNOP1 KRT18 KRT23 KRTCAP2 KTI12 KXD1 KYAT3 L3MBTL1 LAGE3 LAMC3 LAMTOR3 LAMTOR5 LARGE1 LAYN LCMT1 LEPROTL1 LFNG LGALS1 LGALS9 LGR4 LHFPL3 LILRB3 LIMCH1 LIMS2 LIN7C LIPA LIX1L LMOD1 LRIG1 LRP10 LRRC1 LRRC47 LRRC8A LSM1 LSM10 LSM3 LSM4 LSM5 LSM6 LTBP1 LTBP2 LUM LY6E LYAR LYPD2 LYPLAL1 LYRM9 MACROH2A2 MAF1 MAGED2 MAIP1 MAN2B1 MANBAL MAOA MAOB MAP1A MAP3K8 MAP4K5 MAPK3 MAPK7 MARVELD1 MAVS MAZ MBOAT2 MCAM MCEE MCOLN1 MCRIP2 MDFIC MDH2 MDK ME1 MEA1 MEAF6 MECR MED16 MED23 MED25 MED29 MED30 MED31 MED8 MEF2D MELTF MEPCE MESD MEST METRN METTL14 METTL15 METTL21A METTL27 METTL5 MFAP3 MFAP4 MFGE8 MFN2 MGAT4B MGST1 MICAL2 MICOS13 MICU3 MIDN MIEN1 MIIP MINDY2 MINPP1 MKRN2 MLF1 MLF2 MLH1 MLST8 MLXIP MME MMP11 MMP14 MMP19 MMP24OS MMP9 MMUT MOB3A MORN2 MOSPD1 MOSPD2 MOXD1 MPC2 MPDZ MPG MPST MPV17 MPZL1 MRFAP1L1 MRGPRF MRPL10 MRPL12 MRPL13 MRPL17 MRPL22 MRPL24 MRPL32 MRPL33 MRPL34 MRPL35 MRPL36 MRPL42 MRPL47 MRPL50 MRPL54 MRPL57 MRPL58 MRPL9 MRPS14 MRPS15 MRPS18C MRPS23 MRPS25 MRPS34 MRPS5 MRPS6 MRTO4 MT-ND4L MTHFD2 MTHFS MTLN MTMR12 MTX2 MYADM MYC MYD88 MYDGF MYH10 MYL9 MYLK MYLK3 MYO1C MYO6 MYOCD NAA10 NAA20 NAAA NAALADL1 NADK NAE1 NAF1 NAGA NAGLU NAT10 NAXE NBEA NCEH1 NCK1 NCKAP1 NCSTN NDNF NDST2 NDUFA1 NDUFA13 NDUFA2 NDUFA3 NDUFA6 NDUFA8 NDUFAB1 NDUFAF4 NDUFB11 NDUFB3 NDUFB9 NDUFC2 NDUFS2 NDUFS8 NDUFV2 NECTIN2 NELFA NEU1 NFATC1 NFIC NFKBIL1 NFU1 NHERF2 NIBAN2 NID2 NINJ1 NIP7 NIT1 NKD1 NKD2 NME1 NME3 NME4 NMRK1 NOAZFP NOB1 NOC2L NOL3 NOMO1 NOVA1 NPC2 NPDC1 NPW NQO2 NR1D1 NR1D2 NR1H2 NSL1 NSMCE1 NT5C3B NTMT1 NUDT16 NUDT22 NUDT4 NUMBL NUP214 NUP42 NUS1 NXPE3 OAF ODAD3 ODC1 OGFOD3 OGFR OLFML2B ORMDL2 OSCP1 OSGIN2 OTUB1 OTUD4 OTULINL OXA1L P2RY14 P3H3 P4HTM PABIR2 PACRGL PAGR1 PAIP1 PALM2AKAP2 PALS1 PARD3B PARN PARVB PBDC1 PCBD1 PCDH20 PCSK5 PCSK7 PDCD10 PDCD2 PDCL3 PDE4B PDE4DIP PDGFD PDGFRA PDLIM4 PDLIM7 PDZD11 PDZK1IP1 PEG10 PELI2 PELO PELP1 PEMT PES1 PET100 PEX2 PEX7 PFKM PFN2 PGAP1 PGD PGP PGRMC1 PHB1 PHF23 PHF6 PIEZO1 PIGP PIGS PIGT PIGU PIM3 PIN1 PINK1 PIP4P1 PITRM1 PKD2 PKP2 PLA2G12A PLA2G2A PLA2G7 PLAA PLD3 PLEKHG3 PLGRKT PLOD2 PLP2 PLPBP PLPP3 PLPP5 PNP PNPLA2 PODNL1 PODXL POGLUT1 POLD2 POLD3 POLE4 POLR1E POLR1H POLR2F POLR2G POLR2I POLR2K POLR2L POLR3GL POLR3K POM121C POMC PON2 POP7 PPDPF PPFIA2 PPIL1 PPM1H PPP1R12B PPP1R16A PPP1R35 PPP1R7 PPP2CB PPP2R1B PPP2R3A PQBP1 PRADC1 PRAF2 PRCP PREPL PRKCI PRL PRMT3 PRPF31 PRPF38A PRPSAP2 PRR15 PRR16 PRRG1 PRRG4 PRSS21 PRUNE2 PRXL2A PRXL2C PSENEN PSMD10 PSMD13 PSMD3 PSMD9 PSME3 PSMG1 PTGES2 PTPMT1 PTPN1 PTPN14 PTRH1 PTS PUF60 PURA PUS7 PVR PWWP3B PYCR2 QDPR QSOX1 R3HCC1 R3HCC1L RAB11B RAB11FIP1 RAB18 RAB40B RAB4B RAB5C RABEPK RABL3 RAD23A RAI2 RALGPS2 RAMAC RAMP2 RANBP1 RAP2A RARRES1 RARRES2 RASD1 RASGRP2 RBKS RBL2 RBM7 RBM8A RBMS3 RBP1 RBX1 RC3H2 RCE1 RCL1 RCN2 RCN3 RDX RECK RECQL REEP5 REM1 REN RERG RETREG1 REX1BD REXO4 RFK RFX1 RFX2 RFXANK RGCC RGS10 RHEB RHOD RHOU RIC1 RIMOC1 RIN2 RMND5B RMP64 RNASE4 RNASEH2C RNASEK RNF103 RNF14 RNF167 RNF181 RNF31 RNF40 RNF6 RNPEP RO60 ROBO1 RPA2 RPA3 RPGRIP1L RPH3AL RPP21 RPRD1B RPS19BP1 RRAGC RRM1 RRP1B RRP36 RRP7A RTCA RTL6 RTL8A RTL8B RUNX1T1 RUSC1 RWDD3 RWDD4 S100A1 S100A11 S100A3 S100A6 SACM1L SAMD4B SAMD5 SAMD9L SAMM50 SAP30 SAPCD1 SC5D SCAF4 SCAMP4 SCAND1 SCCPDH SCN11A SCNM1 SCO1 SCOC SCPEP1 SDC2 SDF2 SDF2L1 SDHD SDSL SEC11C SEC24B SEH1L SELENOH SELENOM SEMA3B SEMA3C SEMA4A SEMA7A SERF2 SERPINA3 SERPINB8 SERPINE1 SERPING1 SERTAD3 SETBP1 SETD7 SGCE SGPL1 SH3BP5 SH3RF1 SIAH1 SIGLEC7 SIMC1 SIRAL1 SLC10A3 SLC15A4 SLC19A2 SLC1A1 SLC1A2 SLC25A11 SLC25A36 SLC25A39 SLC27A3 SLC29A1 SLC2A10 SLC2A12 SLC2A8 SLC31A2 SLC35A1 SLC35A2 SLC35A4 SLC35A5 SLC35B2 SLC35B4 SLC35C1 SLC35E3 SLC35F6 SLC37A3 SLC38A10 SLC39A13 SLC39A14 SLC39A7 SLC43A2 SLC44A2 SLC49A3 SLC4A2 SLC4A7 SLC66A2 SLC66A3 SLC6A8 SLC75A1 SLC7A1 SLC7A2 SLC9A8 SLCO3A1 SLIRP SLIT3 SLPI SLX9 SMAD3 SMAD6 SMAD7 SMARCB1 SMC1A SMC4 SMC5 SMDT1 SMIM20 SMIM3 SMIM30 SMIM7 SMIM8 SMOC2 SMOX SMPD1 SMTN SNAP47 SNAPC3 SNAPC4 SNAPIN SNRPA SNRPN SNU13 SNX12 SNX24 SNX25 SOD3 SORBS1 SORBS3 SOX4 SPOCK2 SPRYD7 SRD5A3 SREK1IP1 SRM SRP14 SRP19 SRPX SS18L2 SSBP4 SSR4 ST3GAL1 ST6GAL2 STIM2 STK16 STK40 STUB1 STXBP1 STYX SUB1 SUCO SUGP1 SULT1A1 SUOX SUPT20H SVBP SWI5 SYNDIG1 SYNGR1 SYNJ2BP SYNPO SYNPO2 SYNRG SYPL1 SYS1 TACO1 TAF3 TAFA5 TAGLN TAGLN2 TBC1D19 TBC1D4 TBX3 TCAF1 TCAIM TCF7 TCOF1 TCTA TECR TEX2 TEX261 TFPI TGFBR1 THAP7 THBS1 THSD7A THY1 TIMM17B TIMP2 TJP1 TJP2 TLE2 TLN2 TM2D1 TM2D2 TM2D3 TM4SF1 TM7SF2 TM9SF1 TMBIM6 TMCO1 TMED10 TMED3 TMED5 TMEM106C TMEM109 TMEM11 TMEM115 TMEM120A TMEM126A TMEM126B TMEM131 TMEM147 TMEM14A TMEM158 TMEM17 TMEM175 TMEM18 TMEM192 TMEM208 TMEM209 TMEM216 TMEM220 TMEM222 TMEM223 TMEM230 TMEM234 TMEM245 TMEM248 TMEM256 TMEM265 TMEM267 TMEM42 TMEM43 TMEM50A TMEM50B TMEM59 TMEM87B TMEM98 TMEM9B TMUB2 TMX1 TMX3 TMX4 TNFRSF12A TNFRSF1A TNFRSF21 TNFSF12 TNIP1 TNS2 TOLLIP TOR1B TP53I13 TPGS2 TPP1 TPRA1 TPST2 TRABD TRAPPC1 TRAPPC2L TRAPPC4 TRERF1 TRIM29 TRIM38 TRIM8 TRMT10C TRMT112 TRMT44 TRMT61A TRMU TRUB2 TSC2 TSC22D2 TSC22D3 TSEN15 TSEN34 TSHZ1 TSHZ3 TSKU TSPAN14 TSPAN31 TSPAN9 TST TTC8 TUBGCP4 TUSC2 TUSC3 TXNDC12 TXNDC15 TXNDC17 TXNDC9 UBA5 UBE2A UBE2D2 UBE2M UBE2V2 UBFD1 UBL5 UBL7 UBXN8 UCHL5 UCK2 UCP2 UFSP2 UNC45A UNC50 UNC5B UNC5C UPK3BL1 UPP1 UQCC2 UQCR11 UQCRQ USB1 USP16 USPL1 UTP23 UXS1 VAMP2 VAMP3 VANGL1 VEGFB VGLL4 VIPR2 VKORC1 VKORC1L1 VPS35 VPS37A VPS45 VPS4A VTN VWA1 WASHC3 WBP11 WBP1L WBP4 WDR1 WDR36 WDR6 WFS1 WIPF2 WNK3 WNT4 WNT6 XAF1 XCL1 XPO6 YAF2 YBEY YIPF2 YIPF3 YIPF4 YJU2B YPEL2 YRDC YWHAH ZBED1 ZBED8L ZBTB44 ZBTB7C ZC2HC1A ZC3H12A ZCCHC10 ZDHHC12 ZDHHC17 ZDHHC2 ZDHHC24 ZDHHC3 ZDHHC4 ZDHHC9 ZFPL1 ZFYVE16 ZFYVE21 ZFYVE27 ZFYVE9 ZNF12 ZNF197 ZNF415 ZNF428 ZNF568 ZNF576 ZNF577 ZNF593 ZNF639 ZNF689 ZNF704 ZNF706 ZNF780B ZNF787 ZNRF1

Column: CTM2-15-e70541-s008.xlsx-DSC4_AMA_vs_CTR_diff_Up_Gene-GeneName
Genes (134): ABCF1 ACACA ACBD6 ADAMTS19 ARID3A ATF7 ATG10 ATXN3 BCAR1 C17orf58 C1orf54 C5orf15 CCDC66 CCNH CDC123 CHST12 CMC2 CNST COG6 CSPP1 CTBP1 DCAF6 DCUN1D1 DDX5 DENR DMXL1 DRG2 DSTYK EIF3B ELP2 ELP4 ENPP2 FAM135A FAM13B FLVCR2 FMNL2 FNIP2 GAK GDF7 GNL2 GNLY HEATR5B HLA-DPA1 ICMT IFNAR2 IGFBP5 KDM4A KDM7A KIAA0586 KLF2 KMT5B KRAS LLPH LONP2 LPGAT1 MAEA MCU MFSD11 MGAT5 MKNK1 MMADHC MRPL16 MRPS12 MRPS2 MRPS35 MT-CO3 NAP1L4 NBPF15 NDUFV1 NFYC NR4A3 OAS2 OGA PKNOX1 POMGNT1 PPA2 PPT1 PROS1 PTGDS RAB7A RAP1GDS1 RAPGEF6 RASA1 RFX7 RGL1 RHOG RIPK1 RIT1 RNF214 RPL13A RPRD1A RPS20 RYK SCAMP2 SCARB1 SEC22C SENP7 SHOC2 SLC35B3 SMAD5 SNAI2 SNRNP25 SPG11 SPOP SPPL3 STMN1 STX17 SUSD6 TEN1 TET1 TFB1M TFRC TIMMDC1 TMEM138 TMEM91 TMSB4X TPT1 TRAK2 TRAPPC2B TRPC4AP TSG101 TSR2 TTC9C TYW3 UBN1 UBR4 USP38 VPS11 WLS ZEB1 ZFTRAF1 ZNF532 ZNFX1 ZYG11B
